Paper: PMC8061979
Source: Rummagene, which extracts columns of genes from supplementary tables. Genes are given as human symbols even where the study used another organism, and not in the table's order.

Column: pone.0250107.s013.docx-0-Unnamed_0
Caption: for an extended panel of phenotypic markers three days post thaw (Fig 4C and **S4 Table**)  Mean and standard error of macrophage characterization of cell surface antigen expression.(DOCX)  Click here for additional data file
Genes (14): CD80, FCGR1A, CD163, PTPRC, CD86, CD38, SIGLEC1, MRC1, CD14, CD33, TREM2, CD68, ERBB2, CD47
